Paper: PMC12656407
Gene lists read by software from the paper's tables and supplementary files (Rummagene). Names were converted to human gene symbols, whatever the organism studied; row order is not kept.

Column: vaccines-13-01124.nxml-Table_2-Group
Genes (8): C6, C9, C12orf57, C4A, C2, C5, C3, C7
